Paper: PMC12617039
Gene lists read by software from the paper's tables and supplementary files (Rummagene). Names were converted to human gene symbols, whatever the organism studied; row order is not kept.

Column: MEC-34-e70147-s001.docx-5-Gene_symbol
Genes (11): CLASP2 FGF7 KRT18 MAB21L3 MGAT2 NTMT2 RNF223 SLC16A7 TEKT1 TSPAN13 TTC39A
